Paper: PMC4432617
Gene lists read by software from the paper's tables and supplementary files (Rummagene). Names were converted to human gene symbols, whatever the organism studied; row order is not kept.

Column: medscimonit-21-1276.pdf-1-CXCL12
Genes (5): COL14A1 CD74 RAD54L FGF7 PRC1

Column: medscimonit-21-1276.pdf-5-Gene_symbol
Genes (30): IRAK3 FGF7 CAPN3 CELF2 PTGFR CXCL12 CHI3L2 SELE MRC1 CD74 VWCE FYB1 BHLHE22 SAMD4A IQGAP2 MMP2 HLA-DMB HLA-DPB1 FNBP1 COL14A1 TRIM22 KCTD12 SNED1 PTPRC CASP1 IGDCC4 RASA4 HLA-DQA1 PTGDS MGST1

Column: medscimonit-21-1276.pdf-6-Gene_symbol
Genes (14): BIRC3 CREBRF EPB41L3 ARPC4-TTLL3 GAS6 MICAL1 ZMAT1 IFFO1 PRKCB THEMIS2 CLIC2 PPM1K FLI1 JAML

Column: medscimonit-21-1276.pdf-8-Gene_symbol
Genes (33): FAM111B KLHL23 PIMREG MND1 RFC4 ZNF367 ORC6 MCM10 PCLAF CDC6 HES6 CDC45 RNASEH2A CDT1 FIRRM TMEM97 TK1 E2F7 CENPN MEST BIRC5 EXO1 ESCO2 GGH STMN1 GINS1 CENPU PXMP2 FANCI CHML CDKN3 PRC1 GINS2

Column: medscimonit-21-1276.pdf-9-ATAD2
Genes (14): MIX23 TMEM106C RFC5 MIS18A BRCA1 KIF15 VRK1 CCNE1 MSH2 DSCC1 HOMER1 RAD51C MCM4 CHEK1
